Paper: PMC2748742
Source: Rummagene, which extracts columns of genes from supplementary tables. Genes are given as human symbols even where the study used another organism, and not in the table's order.

Column: v1.xml-Table_1-Gene
Genes (18): ATM, ATR, BRCA1, BRCA2, CHEK1, CHEK2, ERCC5, H2AX, LIG4, MRE11, PLK1, PRKDC, RAD50, RAD52, TDP1, XPC, XRCC5, XRCC6
